Gene lists read by software from the paper's tables and supplementary files (Rummagene). Names were converted to human gene symbols, whatever the organism studied; row order is not kept.

Genes (40): CPA3 FFAR2 WDFY4 CRHBP APOB IGF2 KIT EMP1 MPO DNASE1L3 MS4A1 TAGLN APOA1 COL1A1 FCN3 CLC SPOCK2 IL2RB KRT19 VCAN TIMP3 GPR183 TPSAB1 CHGB BANK1 AHSG DEFA3 S100A9 CAVIN2 HBD CPNE3 FPR1 CLDN4 IRF4 TM4SF4 COL1A2 HBB SLC4A1 IDO1 HP
Column: 262_2025_4164_MOESM1_ESM.pdf-84-HLA_DRAHLA_DQA1

Genes (18): CD1C S100A12 ETS1 CD5L SPOCK2 S100A8 SERPINB2 VCAN IL7R MARCO GPR183 FCGR3B APOE EREG SELENOP S100P LYZ S100A9
Column: 262_2025_4164_MOESM1_ESM.pdf-84-Unnamed_2

Genes (5): CD163 MARCO CD8A VSIR CD68
Column: 262_2025_4164_MOESM1_ESM.pdf-92-An3body

Genes (15): CXCL10 CCL5 CD40 IL6 IL1A CD86 IRF1 IL1B CXCL11 IRF5 CXCL9 TNF CCR7 IDO1 KYNU
Column: 262_2025_4164_MOESM1_ESM.pdf-93-M1

Genes (34): CCL22 CCL4 MSR1 WNT7B VEGFA EGF CCL18 CCL13 CCL24 FN1 TNFSF8 MMP14 LYVE1 CTSA CLEC7A TGFB1 CCL20 TNFSF12 CTSB MMP9 VTCN1 MMP19 IRF4 CCL17 VEGFD CD276 IL4R CTSC VEGFC CTSD FASLG TGFB2 VEGFB TGFB3
Column: 262_2025_4164_MOESM1_ESM.pdf-93-M2

Genes (21): FOLR2 KLF2 FOLR3 PLTP CCL24 CCL15 GAS6 VSIG4 LYVE1 RCN3 FXYD2 TIMD4 SELENBP1 RETNLB CD163 FCGRT NINJ1 F13A1 CFP PEPD CCL23
Column: 262_2025_4164_MOESM1_ESM.pdf-94-Heart_TLF

Genes (23): CKB HLA-DMB MMP13 CD72 CCR2 CD9 GLIPR1 PLBD1 HEXB HLA-DQB2 MPEG1 CXCL14 CD74 TMSB10 SCIMP CXCL16 HLA-DMA TGFBR1 GNGT2 FCGR3A AXL FCGR3B CD52
Column: 262_2025_4164_MOESM1_ESM.pdf-94-Heart

Genes (26): NR1H3 PAQR9 C4A APOC1 CFP DMPK CLEC4F C6 C6orf62 FOLR3 SLC40A1 FOLR2 SDC3 CDH5 FABP7 HMOX1 ACTN1 C4B TIMD4 CD164 CD163 IL18BP CCL24 MRC1 CD5L VSIG4
Column: 262_2025_4164_MOESM1_ESM.pdf-94-Liver_TLF

Genes (22): S100A6 TMSB10 TSPO LSP1 CCR2 CCL23 CXCL9 GBP2 S100A10 PLAC8 CCL15 C3 CRIP1 BCL2A1 CXCL10 S100A11 VIM MS4A4A NAPSA MS4A4E CHIA S100A4
Column: 262_2025_4164_MOESM1_ESM.pdf-94-Liver

Genes (23): LYVE1 FXYD2 F13A1 EDNRB MAF CD209 C4A CD163 NINJ1 CLEC4M IFITM2 CCL15 C4B IFITM3 GAS6 CCL24 CCL23 FOLR2 IFITM1 FOLR3 RCN3 CD36 FCGRT
Column: 262_2025_4164_MOESM1_ESM.pdf-94-Lung_TLF

Genes (26): HLA-F TMSB10 PSAP HLA-DQB2 HLA-C CD9 HLA-A LSP1 HLA-B S100A4 COXFA4L3 HLA-G CRIP1 TPPP3 CTSS CCR2 HLA-E CD74 CAPG LGALS3 NAPSA BCL2A1 S100A6 F11R MMP12 HLA-DMB
Column: 262_2025_4164_MOESM1_ESM.pdf-94-Lung

Genes (18): PLA2G2D IGFBP4 MAF CTSD FOLR3 LY6E MRC1 CFP APOE NINJ1 CXCL13 FOLR2 IGF1 F13A1 CCL2 GAS6 STAB1 CLEC4M
Column: 262_2025_4164_MOESM1_ESM.pdf-94-Kidney_TLF

Genes (21): CLEC12A NAPSA FCGR3A PSAP SIRPB1 CCL15 CCR2 FCGR3B MMP12 LPL S100A6 FYB1 TGFBR1 CD9 ITGAX SIRPA TMSB10 CYP4F3 CCL23 CLEC4C SIRPG
Column: 262_2025_4164_MOESM1_ESM.pdf-94-Kidney

Genes (12): CCR7 BTG2 TCF7 TOB1 KLF2 LEF1 IL7R BTG1 KLF3 FOXP1 SELL ACTN1
Column: 262_2025_4164_MOESM1_ESM.pdf-95-CD4_naïve

Genes (31): ZEB2 KLRD1 BATF FOSB RUNX3 KLRB1 EOMES JUNB FAS CD69 JUND JUN CD44 STAT1 CX3CR1 AHR FGFBP2 HOPX CD38 PRDM1 ID3 FOSL2 CD300A STAT3 NR4A2 ID2 FOS NKG7 NR4A1 TBX21 KLRG1
Column: 262_2025_4164_MOESM1_ESM.pdf-95-CD4

Genes (10): ENTPD1 PDCD1 CTLA4 LAG3 BTLA HAVCR2 VSIR TIGIT LAYN TOX
Column: 262_2025_4164_MOESM1_ESM.pdf-95-CD4_exhaus3on

Genes (10): ACTN1 KLF2 LEF1 FOXP1 CCR7 KLF3 IL7R FOXO1 TCF7 SELL
Column: 262_2025_4164_MOESM1_ESM.pdf-95-CD8_naive

Genes (40): NR4A3 JUN TBX21 FGFBP2 NR4A1 RUNX3 STAT4 BATF KLRD1 KLRK1 PBX3 ID2 CD69 STAT2 CD44 EOMES FASLG CD300A CD38 NR4A2 JUNB FOS JUND ZEB2 PRDM1 FCGR3A FAS STAT5A NKG7 ID3 ZNF683 FOSB STAT6 KLRB1 KLRG1 STAT1 CX3CR1 HOPX KLRF1 IRF4
Column: 262_2025_4164_MOESM1_ESM.pdf-95-CD8

Genes (14): BTLA ENTPD1 VSIR CTLA4 TOX LAIR1 TIGIT LAG3 PDCD1 LILRB1 CD244 HAVCR2 LAYN CD160
Column: 262_2025_4164_MOESM1_ESM.pdf-95-CD8_exhaus3on

Paper: PMC12433390
